Source: Rummagene, which extracts columns of genes from supplementary tables. Genes are given as human symbols even where the study used another organism, and not in the table's order.

Genes (809): AARS1, AASDHPPT, ABCC1, ABCE1, ACD, ACSL3, ACTL6A, ACVR1, ADAM9, ADAR, ADGRE2, ADK, ADNP, ADRM1, AEBP1, AGO2, AGT, AHNAK2, AHSA1, AKAP11, ALG8, AMD1, AMMECR1, AMPD2, ANKMY2, ANOS1, ANP32B, ANP32E, ANXA3, ANXA4, ANXA5, ANXA7, ANXA9, AP1S1, AP3M2, AP3S1, APMAP, APOBEC1, APOC1, AQP9, AREG, ARHGAP11A, ARID3A, ARL6IP1, ARPC1B, ASCL2, ASF1A, ASGR1, ASNS, ATIC, ATP13A3, ATP5MF, ATP6V1F, ATP6V1G1, AURKA, AUTS2, AZIN1, BAZ2B, BCAP31, BCAS2, BCL2A1, BET1, BHLHE40, BID, BIK, BLM, BMP4, BNIP3, BTAF1, BUB1B, BUB3, BZW1, C11orf58, C1orf216, C2CD2, CA9, CAD, CALCRL, CAMLG, CAPZA1, CBR3, CBX3, CCDC6, CCDC86, CCL20, CCNA2, CCNB1, CCNB2, CCNC, CCND1, CCNG1, CCNH, CCNO, CCT3, CCT4, CCT5, CCT6A, CCT7, CD46, CD81, CDC123, CDC23, CDC25B, CDC45, CDC6, CDK1, CDK5, CDK8, CDKN1B, CDKN1C, CDKN3, CDR2, CEACAM6, CEACAM8, CEBPB, CELSR3, CENPA, CENPE, CEP290, CERS6, CETN2, CETN3, CFI, CGREF1, CHD1, CHEK1, CHEK2, CHI3L1, CHRNA5, CHSY1, CKAP5, CLASP1, CLDN14, CLNS1A, CLPX, CLTC, CMKLR2, CNBP, CNIH1, CNN3, COL10A1, COL11A1, COL15A1, COL16A1, COL3A1, COL4A1, COL5A1, COL6A3, COLQ, COPB1, COPS2, COPS6, COQ2, COX7A2L, CPOX, CREG1, CRLF3, CRYZ, CSE1L, CST6, CSTB, CSTF2, CTNNAL1, CTNNB1, CTSH, CTSK, CXCL1, CXCL10, CXCL11, CXCL3, CXCL8, CXCL9, CXCR2, CYP27B1, CYP4F3, DACH1, DAP3, DARS1, DBI, DCK, DDAH1, DDB1, DDIT4, DDX1, DDX18, DDX21, DDX46, DDX5, DEK, DENND5A, DFFB, DKC1, DLGAP5, DNA2, DNAJC9, DNM1L, DNMT1, DNTTIP2, DPM1, DPYSL2, DSG3, DTYMK, DUS4L, DUSP10, DUSP2, DUSP4, DYNLT1, EBNA1BP2, EEF1D, EEF2, EFNA1, EIF1AX, EIF3B, EIF3CL, EIF3D, EIF3E, EIF3G, EIF3H, EIF3I, EIF3J, EIF3M, EIF4A2, EIF4A3, EIF4G2, ELOVL5, EMC2, ENC1, EPB41L2, EPHA2, EPYC, EREG, ERH, ERI2, ESD, ESM1, ESYT1, ETS2, EXO1, EXOSC8, EZH2, FAM216A, FAM3C, FANCG, FANCI, FAP, FAT1, FBL, FBXL4, FBXO11, FBXO28, FMR1, FNBP1L, FNBP4, FOXC1, FOXK2, FOXM1, FSCN1, FSTL3, FUBP3, FUT8, GARS1, GBE1, GBP1, GCA, GCH1, GCLM, GDPD5, GEM, GEMIN4, GGCT, GGH, GLA, GLCE, GLO1, GMDS, GNA15, GNPAT, GNPDA1, GPN1, GPR137B, GPSM2, GPX2, GPX4, GRP, GSAP, GSTP1, GTF2E1, GTF2E2, GTF3A, GUK1, GZMB, H2AZ1, H4C2, H4C3, HAT1, HDAC2, HEXB, HIF1A, HMGB1, HMGN3, HMGN4, HMMR, HNRNPA2B1, HNRNPH2, HOMER1, HOXA11, HOXB6, HOXC6, HPRT1, HPS5, HSD11B1, HSD17B10, HSD17B4, HSF2, HSPA1B, HSPA8, HSPBP1, HSPH1, IARS1, IBTK, ICE1, ID2, IDO1, IER3, IFI44L, IFITM1, IFRD2, IFT20, IFT88, IL33, ILF2, IMPDH2, INHBB, INSIG1, IRAK1, IRS1, ISLR, ITGAE, ITGB1, ITGB3BP, ITGBL1, JADE3, JAG2, JAK1, JRKL, JTB, KANK1, KATNA1, KATNB1, KBTBD2, KCNN4, KDSR, KHDC4, KIF11, KIF20B, KIF2C, KIF5B, KISS1, KLHL21, KLHL35, KLK6, KPNA2, LAMA5, LAMC2, LAMP3, LAMTOR5, LAPTM4A, LBR, LCN2, LIF, LMNB1, LONP1, LPCAT1, LRP8, LRPPRC, LSM5, LSM7, LY6E, LY75, LYPLA1, LYRM1, LZTS3, MAFG, MAGOH, MAK16, MANF, MAP3K4, MAP3K8, MARCKSL1, MATCAP2, MATR3, MCM2, MCM3, MCM6, MDK, ME1, MED21, MELK, METTL1, MIPEP, MITF, MMD, MMP1, MMP10, MMP12, MMP3, MMP9, MORF4L2, MPHOSPH10, MRPL19, MRPL33, MRPL40, MRPL58, MRPS27, MSH2, MSLN, MTDH, MTHFD1, MTHFD2, MTIF2, MTREX, MTX2, MYC, MYCBP2, MYH10, MZT2A, NAA10, NAE1, NAP1L1, NBN, NCF2, NCKAP1, NDUFAB1, NDUFB5, NDUFS5, NEDD4, NEK2, NEK7, NELFA, NELFE, NENF, NINL, NIPSNAP2, NKRF, NMB, NMI, NMT1, NOP14, NPTX2, NRCAM, NSMAF, NTHL1, NUAK1, NUDT1, NUP133, NUP153, NUP155, NUP205, NUP42, OAT, ODC1, OIP5, OLFML2B, OLR1, OR7A5, ORC1, ORC3, OSBPL3, OSBPL8, OSER1, P4HA1, PABPC1, PABPC3, PAFAH1B3, PARK7, PARP1, PCBD1, PCMTD2, PCNA, PDCD10, PDGFRB, PDHX, PDIA3, PDIA4, PDIA6, PDZD8, PFKFB3, PFKM, PGK1, PGLYRP1, PHB2, PIAS3, PIBF1, PIEZO1, PIK3R3, PIKFYVE, PITX2, PLAAT3, PLAG1, PLCB4, PLIN2, PLOD3, PLP2, PLS3, PMS1, PNN, PODXL, POLA1, POLB, POLD1, POLE2, POLE3, POLR2B, POLR2I, POP1, POP7, POT1, PPAT, PPBP, PPIA, PPM1H, PPP1CC, PPP1R15A, PPP3R1, PPT1, PRDX1, PRDX4, PRIM1, PRMT3, PROCR, PRPS1, PRPS2, PRRG1, PRSS22, PSMA1, PSMA5, PSMA7, PSMB1, PSMB5, PSMB7, PSMB8, PSMB9, PSMD14, PSMD6, PSMD7, PSME1, PSMG1, PSRC1, PTBP3, PTDSS1, PTPN12, PTPN13, PTPRK, PUM2, PUM3, PVALB, QDPR, QPCT, RAB21, RAB22A, RAB6D, RACK1, RAE1, RAI14, RAN, RANBP2, RBBP4, RBBP7, RBBP8, RBM12, RBM3, RCN1, RCN2, RECQL, REG1A, REG1B, REG3A, RFC2, RFC4, RFXANK, RNASEH2A, RNF113A, RNF139, RNPS1, ROBO1, RPGRIP1L, RPH3A, RPIA, RPL11, RPL14, RPL19, RPL28, RPL29, RPL39L, RPL8, RPP40, RPS10-NUDT3, RPS16, RPS23, RPS5, RPS6, RPS9, RRM2, RRP15, RUVBL1, S100A11, S100A2, S100A4, S100A8, S100A9, S100P, SAA2, SAC3D1, SACM1L, SACS, SAXO6, SCCPDH, SCRN1, SEC24B, SEC61B, SEC61G, SELE, SELENOF, SEM1, SERPINB1, SERPINB5, SERPINB7, SERPINE2, SGMS1, SH3YL1, SHMT2, SIAH1, SLBP, SLC11A2, SLC19A2, SLC22A3, SLC29A1, SLC30A1, SLC30A9, SLC5A1, SLC5A6, SLC6A7, SLC7A5, SMC2, SMC3, SMNDC1, SMURF2, SMYD2, SNAPC1, SNAPC5, SNRPB, SNRPB2, SNRPD1, SNRPD2, SNRPD3, SNRPG, SNX3, SNX7, SOD1, SOX4, SOX9, SPAST, SPC25, SPOCK1, SPP1, SPRR1B, SRD5A1, SRPK1, SRSF6, SRSF7, SRSF9, SS18L1, SSBP1, SSR2, SSR4, SSX2IP, STAM, STARD7, STAT1, STEAP1, STK38L, STK39, STXBP1, STXBP3, SUCLA2, SUCO, SULF1, SULT2B1, SUPV3L1, SYNCRIP, SYPL1, TAF1A, TAF2, TAF7, TAF9, TALDO1, TAP1, TARBP1, TBC1D31, TCEA1, TCEAL4, TCF12, TCFL5, TCN1, TCP1, TDG, TDO2, TEX30, TGFBI, TGIF2, THBS2, THY1, TIMP1, TJP2, TLR2, TM9SF2, TMEM123, TMEM147, TMEM158, TNFAIP6, TNFSF4, TNFSF9, TOB1, TOMM20, TOMM7, TOP2A, TOP2B, TOPBP1, TP63, TPD52L1, TPD52L2, TPP2, TPST2, TPX2, TRAF5, TRAP1, TRIM24, TRIP13, TRIP6, TRPM2, TSG101, TSLIG3A, TSNAX, TSPAN5, TSTD2, TTK, TUBA1C, TUBA4A, TWIST1, TXN, TXNDC9, TXNL1, TYMS, UBA3, UBE2C, UBE2V2, UNC119B, UNC50, URB2, USP1, USP9X, USPL1, UTP14C, UTP25, VAMP7, VBP1, VCAN, VPS13B, VPS26A, VRK1, VRK2, VSNL1, WARS1, WASHC4, WDHD1, WDR43, WDR73, WDR82, WFS1, WNT2, XPA, XPO1, XRCC5, XYLB, YAF2, YAP1, YTHDC1, YWHAQ, ZBTB11, ZBTB18, ZBTB24, ZBTB35, ZC3H15, ZDHHC17, ZFC3H1, ZMPSTE24, ZNF107, ZNF140, ZNF146, ZNF184, ZNF195, ZNF200, ZNF239, ZNF473, ZNF593, ZNF7, ZPR1, ZWINT, ZZZ3
Column: 12935_2021_2002_MOESM1_ESM.xlsx-Sheet1-Ens
Caption: In our previous study, we detected differentially expressed genes (DEGs) in total 23**1**  Additional file 1: Table S1. Information obtained in the process of identification and selection of key genes including up-regulated genes with combined gene score > 3 of previous analysis (PMID: 31654507), up-regulated genes in carcinogenesis & colorectal cancer of DisGeNET with pvalue < 0.0001, the largest cluster of k-means clustering in STRING (confidence ≥ 0.4), and key genes

Genes (804): AARS1, AASDHPPT, ABCC1, ABCE1, ACD, ACSL3, ACTL6A, ACVR1, ADAM9, ADAR, ADGRE2, ADK, ADNP, ADRM1, AEBP1, AGO2, AGT, AHNAK2, AHSA1, AKAP11, ALG8, AMD1, AMMECR1, AMPD2, ANKMY2, ANOS1, ANP32B, ANP32E, ANXA3, ANXA4, ANXA5, ANXA7, ANXA9, AP1S1, AP3M2, AP3S1, APMAP, APOBEC1, APOC1, AQP9, AREG, ARHGAP11A, ARID3A, ARL6IP1, ARPC1B, ASCL2, ASF1A, ASGR1, ASNS, ATIC, ATP13A3, ATP5MF, ATP6V1F, ATP6V1G1, AURKA, AUTS2, AZIN1, BAZ2B, BCAP31, BCAS2, BCL2A1, BET1, BHLHE40, BID, BIK, BLM, BMP4, BNIP3, BTAF1, BUB1B, BUB3, BZW1, C2CD2, CA9, CAD, CALCRL, CAMLG, CAPZA1, CBR3, CBX3, CCDC6, CCDC86, CCL20, CCNA2, CCNB1, CCNB2, CCNC, CCND1, CCNG1, CCNH, CCNO, CCT3, CCT4, CCT5, CCT6A, CCT7, CD46, CD81, CDC123, CDC23, CDC25B, CDC45, CDC6, CDK1, CDK5, CDK8, CDKN1B, CDKN1C, CDKN3, CDR2, CEACAM6, CEACAM8, CEBPB, CELSR3, CENPA, CENPE, CEP290, CERS6, CETN2, CETN3, CFI, CGREF1, CHD1, CHEK1, CHEK2, CHI3L1, CHRNA5, CHSY1, CKAP5, CLASP1, CLDN14, CLNS1A, CLPX, CLTC, CMKLR2, CNBP, CNIH1, CNN3, COL10A1, COL11A1, COL15A1, COL16A1, COL3A1, COL4A1, COL5A1, COL6A3, COLQ, COPB1, COPS2, COPS6, COQ2, COX7A2L, CPOX, CREG1, CRLF3, CRYZ, CSE1L, CST6, CSTB, CSTF2, CTNNAL1, CTNNB1, CTSH, CTSK, CXCL1, CXCL10, CXCL11, CXCL3, CXCL8, CXCL9, CXCR2, CYP27B1, CYP4F3, DACH1, DAP3, DARS1, DBI, DCK, DDAH1, DDB1, DDIT4, DDX1, DDX18, DDX21, DDX46, DDX5, DEK, DENND5A, DFFB, DKC1, DLGAP5, DNA2, DNAJC9, DNM1L, DNMT1, DNTTIP2, DPM1, DPYSL2, DSG3, DTYMK, DUS4L, DUSP10, DUSP2, DUSP4, DYNLT1, EBNA1BP2, EEF1D, EEF2, EFNA1, EIF1AX, EIF3B, EIF3CL, EIF3D, EIF3E, EIF3G, EIF3H, EIF3I, EIF3J, EIF3M, EIF4A2, EIF4A3, EIF4G2, ELOVL5, EMC2, ENC1, EPB41L2, EPHA2, EPYC, EREG, ERH, ERI2, ESD, ESM1, ESYT1, ETS2, EXO1, EXOSC8, EZH2, FAM216A, FAM3C, FANCG, FANCI, FAP, FAT1, FBL, FBXL4, FBXO11, FBXO28, FMR1, FNBP1L, FNBP4, FOXC1, FOXK2, FOXM1, FSCN1, FSTL3, FUBP3, FUT8, GBE1, GBP1, GCA, GCH1, GCLM, GDPD5, GEM, GEMIN4, GGCT, GGH, GLA, GLCE, GLO1, GMDS, GNA15, GNPAT, GNPDA1, GPN1, GPR137B, GPSM2, GPX2, GPX4, GRP, GSAP, GSTP1, GTF2E1, GTF2E2, GTF3A, GUK1, GZMB, H2AZ1, H4C2, H4C3, HAT1, HDAC2, HEXB, HIF1A, HMGB1, HMGN3, HMGN4, HMMR, HNRNPA2B1, HNRNPH2, HOMER1, HOXA11, HOXB6, HOXC6, HPRT1, HPS5, HSD11B1, HSD17B10, HSD17B4, HSF2, HSPA1B, HSPA8, HSPBP1, HSPH1, IARS1, IBTK, ICE1, ID2, IDO1, IER3, IFI44L, IFITM1, IFRD2, IFT20, IFT88, IL33, ILF2, IMPDH2, INHBB, INSIG1, IRAK1, IRS1, ISLR, ITGAE, ITGB1, ITGB3BP, ITGBL1, JADE3, JAG2, JAK1, JRKL, JTB, KANK1, KATNA1, KATNB1, KBTBD2, KCNN4, KDSR, KHDC4, KIF11, KIF20B, KIF2C, KIF5B, KISS1, KLHL21, KLHL35, KLK6, KPNA2, LAMA5, LAMC2, LAMP3, LAMTOR5, LAPTM4A, LBR, LCN2, LIF, LMNB1, LONP1, LPCAT1, LRP8, LRPPRC, LSM5, LSM7, LY6E, LY75, LYPLA1, LYRM1, LZTS3, MAFG, MAGOH, MAK16, MANF, MAP3K4, MAP3K8, MARCKSL1, MATCAP2, MATR3, MCM2, MCM3, MCM6, MDK, ME1, MED21, MELK, METTL1, MIPEP, MITF, MMD, MMP1, MMP10, MMP12, MMP3, MMP9, MORF4L2, MPHOSPH10, MRPL19, MRPL33, MRPL40, MRPL58, MRPS27, MSH2, MSLN, MTDH, MTHFD1, MTHFD2, MTIF2, MTREX, MTX2, MYC, MYCBP2, MYH10, MZT2A, NAA10, NAE1, NAP1L1, NBN, NCF2, NCKAP1, NDUFAB1, NDUFB5, NDUFS5, NEDD4, NEK2, NEK7, NELFA, NELFE, NENF, NINL, NIPSNAP2, NKRF, NMB, NMI, NMT1, NOP14, NPTX2, NRCAM, NSMAF, NTHL1, NUAK1, NUDT1, NUP133, NUP153, NUP155, NUP205, NUP42, OAT, ODC1, OIP5, OLFML2B, OLR1, OR7A5, ORC1, ORC3, OSBPL3, OSBPL8, OSER1, P4HA1, PABPC1, PABPC3, PAFAH1B3, PARK7, PARP1, PCBD1, PCMTD2, PCNA, PDCD10, PDGFRB, PDHX, PDIA3, PDIA4, PDIA6, PDZD8, PFKFB3, PFKM, PGK1, PGLYRP1, PHB2, PIAS3, PIBF1, PIEZO1, PIK3R3, PIKFYVE, PITX2, PLAAT3, PLAG1, PLCB4, PLIN2, PLOD3, PLP2, PLS3, PMS1, PNN, PODXL, POLA1, POLB, POLD1, POLE2, POLE3, POLR2B, POLR2I, POP1, POP7, POT1, PPAT, PPBP, PPIA, PPM1H, PPP1CC, PPP1R15A, PPP3R1, PPT1, PRDX1, PRDX4, PRIM1, PRMT3, PROCR, PRPS1, PRPS2, PRRG1, PRSS22, PSMA1, PSMA5, PSMA7, PSMB1, PSMB5, PSMB7, PSMB8, PSMB9, PSMD14, PSMD6, PSMD7, PSME1, PSMG1, PSRC1, PTBP3, PTDSS1, PTPN12, PTPN13, PTPRK, PUM2, PUM3, PVALB, QDPR, QPCT, RAB21, RAB22A, RAB6D, RACK1, RAE1, RAI14, RAN, RANBP2, RBBP4, RBBP7, RBBP8, RBM12, RBM3, RCN1, RCN2, RECQL, REG1A, REG1B, REG3A, RFC2, RFC4, RFXANK, RNASEH2A, RNF113A, RNF139, RNPS1, ROBO1, RPGRIP1L, RPH3A, RPIA, RPL11, RPL14, RPL19, RPL28, RPL29, RPL39L, RPL8, RPP40, RPS10-NUDT3, RPS16, RPS23, RPS5, RPS6, RPS9, RRM2, RRP15, RUVBL1, S100A11, S100A2, S100A4, S100A8, S100A9, S100P, SAA2, SAC3D1, SACM1L, SACS, SAXO6, SCCPDH, SCRN1, SEC24B, SEC61B, SEC61G, SELE, SELENOF, SERPINB1, SERPINB5, SERPINB7, SERPINE2, SGMS1, SH3YL1, SHMT2, SIAH1, SLBP, SLC11A2, SLC19A2, SLC22A3, SLC29A1, SLC30A1, SLC30A9, SLC5A1, SLC5A6, SLC6A7, SLC7A5, SMC2, SMC3, SMNDC1, SMURF2, SMYD2, SNAPC1, SNAPC5, SNRPB, SNRPB2, SNRPD1, SNRPD2, SNRPD3, SNRPG, SNX3, SNX7, SOD1, SOX4, SOX9, SPAST, SPC25, SPOCK1, SPP1, SPRR1B, SRD5A1, SRPK1, SRSF6, SRSF7, SRSF9, SS18L1, SSBP1, SSR2, SSR4, SSX2IP, STAM, STARD7, STAT1, STEAP1, STK38L, STK39, STXBP1, STXBP3, SUCLA2, SUCO, SULF1, SULT2B1, SUPV3L1, SYNCRIP, SYPL1, TAF1A, TAF2, TAF7, TAF9, TALDO1, TAP1, TARBP1, TBC1D31, TCEA1, TCEAL4, TCF12, TCFL5, TCN1, TCP1, TDG, TDO2, TGFBI, TGIF2, THBS2, THY1, TIMP1, TJP2, TLR2, TM9SF2, TMEM123, TMEM147, TMEM158, TNFAIP6, TNFSF4, TNFSF9, TOB1, TOMM20, TOMM7, TOP2A, TOP2B, TOPBP1, TP63, TPD52L1, TPD52L2, TPP2, TPST2, TPX2, TRAF5, TRAP1, TRIM24, TRIP13, TRIP6, TRPM2, TSG101, TSLIG3A, TSNAX, TSPAN5, TSTD2, TTK, TUBA1C, TUBA4A, TWIST1, TXN, TXNDC9, TXNL1, TYMS, UBA3, UBE2C, UBE2V2, UNC119B, UNC50, URB2, USP1, USP9X, USPL1, UTP14C, UTP25, VAMP7, VBP1, VCAN, VPS13B, VPS26A, VRK1, VRK2, VSNL1, WARS1, WASHC4, WDHD1, WDR43, WDR73, WDR82, WFS1, WNT2, XPA, XPO1, XRCC5, XYLB, YAF2, YAP1, YTHDC1, YWHAQ, ZBTB11, ZBTB18, ZBTB24, ZBTB35, ZC3H15, ZDHHC17, ZFC3H1, ZMPSTE24, ZNF107, ZNF140, ZNF146, ZNF184, ZNF195, ZNF200, ZNF239, ZNF473, ZNF593, ZNF7, ZPR1, ZWINT, ZZZ3
Column: 12935_2021_2002_MOESM1_ESM.xlsx-Sheet1-Gene_name

Genes (370): ABCC1, ABCE1, ACVR1, ADAM9, ADAR, ADGRE2, ADNP, AGO2, AGT, AHSA1, AKAP11, ANOS1, ANP32B, ANXA3, ANXA4, ANXA5, ANXA7, APMAP, APOBEC1, AQP9, AREG, ARID3A, ASCL2, ASF1A, ASNS, AURKA, BCAP31, BCAS2, BCL2A1, BHLHE40, BID, BLM, BMP4, BNIP3, BTAF1, BUB1B, BUB3, CA9, CAD, CBX3, CCDC6, CCL20, CCNA2, CCNB1, CCNB2, CCNC, CCND1, CCNG1, CCNH, CCT3, CCT5, CCT6A, CCT7, CD46, CDC25B, CDC6, CDK1, CDK5, CDK8, CDKN1B, CDKN1C, CDKN3, CEACAM6, CEBPB, CENPA, CENPE, CHD1, CHEK1, CHEK2, CHI3L1, CLTC, COL11A1, COL3A1, COL6A3, COPS2, COPS6, COX7A2L, CPOX, CRYZ, CSE1L, CST6, CSTF2, CTNNB1, CTSH, CTSK, CXCL1, CXCL10, CXCL11, CXCL8, CXCR2, CYP27B1, CYP4F3, DACH1, DBI, DDIT4, DDX1, DDX21, DDX46, DDX5, DEK, DKC1, DLGAP5, DNM1L, DNMT1, DPYSL2, DSG3, DUSP10, DUSP2, DUSP4, EBNA1BP2, EEF2, EFNA1, EIF3E, EIF3H, EIF3I, EIF3M, EIF4A2, ELOVL5, ENC1, EPHA2, EREG, ERH, ERI2, ESM1, ETS2, EXO1, EZH2, FANCG, FAP, FAT1, FBL, FBXO11, FMR1, FOXK2, FOXM1, FSCN1, FUT8, GBP1, GCLM, GEM, GGCT, GGH, GLCE, GLO1, GMDS, GPSM2, GPX2, GPX4, GRP, GSTP1, GTF3A, GZMB, H2AZ1, H4C2, H4C3, HAT1, HDAC2, HIF1A, HMGB1, HMGN4, HMMR, HNRNPA2B1, HOXC6, HPRT1, HSPA1B, HSPH1, ID2, IDO1, IER3, IFITM1, IFT88, IL33, ILF2, INHBB, IRS1, ISLR, ITGB1, JAG2, JAK1, JTB, KIF20B, KIF2C, KIF5B, KISS1, KLK6, KPNA2, LAMA5, LAMC2, LBR, LCN2, LIF, LONP1, LRPPRC, MAFG, MAK16, MAP3K8, MARCKSL1, MCM2, MDK, ME1, MELK, MITF, MMD, MMP1, MMP10, MMP12, MMP3, MMP9, MRPL58, MSH2, MTDH, MTHFD1, MYC, NAA10, NAP1L1, NBN, NDUFAB1, NEDD4, NEK2, NEK7, NELFE, NINL, NMI, NOP14, NRCAM, NTHL1, NUAK1, NUDT1, ODC1, OIP5, OLR1, PARP1, PCNA, PDCD10, PDGFRB, PDHX, PDIA3, PFKFB3, PGK1, PIAS3, PIK3R3, PIKFYVE, PITX2, PLAG1, PLCB4, PLS3, PMS1, PNN, PODXL, POLB, POLD1, POLR2B, POT1, PPBP, PPIA, PPP1R15A, PRDX1, PRPS1, PRPS2, PRSS22, PSMB8, PSMD14, PTPN12, PTPN13, RAB22A, RACK1, RAE1, RAN, RBBP4, RBBP7, RBBP8, RBM3, RCN1, RECQL, REG1A, REG3A, RNF139, ROBO1, RPH3A, RPIA, RPL11, RPL19, RPL29, RPS6, RRM2, RUVBL1, S100A11, S100A2, S100A4, S100A8, S100A9, SACS, SCRN1, SELE, SELENOF, SERPINB5, SERPINE2, SGMS1, SHMT2, SIAH1, SLC11A2, SLC22A3, SLC29A1, SLC7A5, SMC3, SMNDC1, SMURF2, SNAPC1, SNRPB2, SOD1, SOX4, SOX9, SPOCK1, SPP1, SRPK1, SRSF6, SRSF9, STAM, STAT1, STEAP1, SULF1, SULT2B1, SUPV3L1, TAP1, TCEAL4, TCF12, TCP1, TDG, TGFBI, THBS2, TIMP1, TLR2, TMEM158, TNFSF4, TNFSF9, TOB1, TOP2A, TOP2B, TOPBP1, TP63, TPP2, TPX2, TRAP1, TRIM24, TRIP6, TSG101, TSLIG3A, TSNAX, TTK, TUBA1C, TUBA4A, TWIST1, TXN, TXNL1, TYMS, UBE2C, USP1, USP9X, VBP1, VCAN, VRK1, VSNL1, WDHD1, WNT2, XPA, XPO1, XRCC5, YAP1, ZBTB24, ZZZ3
Column: 12935_2021_2002_MOESM1_ESM.xlsx-Sheet2-DisGeNET_table

Genes (167): ABCC1, ACVR1, ADAM9, ADNP, AHSA1, ANOS1, ANP32B, ANXA3, ANXA4, APOBEC1, AQP9, ARID3A, ASCL2, ASNS, BCAP31, BCAS2, BHLHE40, BID, BNIP3, BTAF1, CBX3, CD46, CEACAM6, CLTC, COL11A1, COL6A3, COPS2, COPS6, COX7A2L, CRYZ, CSTF2, CYP27B1, DACH1, DBI, DDIT4, DDX21, DDX46, DDX5, DEK, DPYSL2, DSG3, DUSP10, DUSP2, DUSP4, EFNA1, EREG, ERH, ERI2, FAP, FBXO11, FMR1, GBP1, GCLM, GGCT, GLCE, GLO1, GMDS, GPSM2, GPX2, GPX4, GRP, GTF3A, GZMB, HAT1, HMGN4, HNRNPA2B1, HSPA1B, IDO1, IER3, IFITM1, IFT88, IL33, INHBB, ISLR, KIF5B, LAMA5, LAMC2, LONP1, LRPPRC, MAFG, MAK16, MAP3K8, MARCKSL1, MDK, ME1, MMD, MRPL58, MTHFD1, NAP1L1, NBN, NDUFAB1, NEK7, NELFE, NOP14, NRCAM, NUAK1, NUDT1, PDCD10, PDHX, PIAS3, PIK3R3, PIKFYVE, PITX2, PLAG1, PLCB4, PLS3, PMS1, PNN, PODXL, POLB, POLD1, POLR2B, PPP1R15A, PRPS2, PTPN12, PTPN13, RAB22A, RAN, RBBP4, RBBP7, RBM3, RCN1, RECQL, REG1A, REG3A, RNF139, ROBO1, RPIA, S100A11, S100A2, SELENOF, SERPINB5, SGMS1, SHMT2, SIAH1, SLC11A2, SLC29A1, SMNDC1, SMURF2, SNAPC1, SNRPB2, SPOCK1, SRPK1, SRSF6, SRSF9, STAM, STEAP1, SULF1, SUPV3L1, TAP1, TDG, TGFBI, TMEM158, TNFSF4, TNFSF9, TOB1, TPP2, TRIM24, TRIP6, TSG101, TSLIG3A, TSNAX, TWIST1, TXNL1, VBP1, VSNL1, XPA
Column: 12935_2021_2002_MOESM1_ESM.xlsx-Sheet3-Gene_names

Genes (11): BNIP3, DDIT4, GPSM2, GTF3A, LAMC2, REG1A, REG3A, SMNDC1, SULF1, TWIST1, VSNL1
Column: 12935_2021_2002_MOESM1_ESM.xlsx-Sheet4-Key_genes

Paper: PMC8191213
